Paper: PMC9408747
Source: Rummagene, which extracts columns of genes from supplementary tables. Genes are given as human symbols even where the study used another organism, and not in the table's order.

Column: genes-13-01458.nxml--Gene
Genes (11): ALDH1A1, BMP6, CCND1, CD200, CDK4, CDK6, CXCL8, DSG2, IL6, MMP1, NR2F2
